Paper: PMC11443006
Source: Rummagene, which extracts columns of genes from supplementary tables. Genes are given as human symbols even where the study used another organism, and not in the table's order.

Column: 41598_2024_72418_MOESM3_ESM.xlsx-ST3-Unnamed_54
Genes (373): ACAT1 ACLY ACOT8 ACSL6 ADHFE1 AHDC1 AKAIN1 ANKRD42 ANO5 AP3B2 APOE ARFGAP2 ARID1A ARK2N ASB16 ASXL3 B3GLCT BABAM1 BANK1 BBIP1 BBS12 BCORL1 BLM BMP5 BORCS5 BRD3 BSCL2 BTBD7 BTF3 BTNL2 C2CD4A CACTIN CADPS CALM1 CAMK2D CAP1 CAPZA1 CARNS1 CCDC154 CCDC34 CCDC40 CCDC88B CCR1 CCR3 CCR9 CCT2 CDH18 CDHR2 CDK10 CEP70 CEP78 CIAPIN1 CLPB COG4 COL11A1 COL1A1 COL4A1 COL9A3 CPED1 CREB5 CRPPA CRTAC1 CSTF2 CTBP2 CTSE CUL2 CXorf65 CYP26B1 DAP3 DDI1 DDX39B DDX3X DERA DHX15 DHX37 DMXL1 DNAH9 DNAJC6 DNMT3L DPH5 DZIP1L EBF3 EFCC1 EIF3B EIF3I ENTREP2 ESR1 ETV3 FAM169A FAM219B FAM50B FAM78B FASN FBXL3 FBXO45 FCSK FGD2 FGF13 FGF20 FGF4 FILIP1L FNDC10 FRMD6 FSBP FYTTD1 FZD8 GALM GALNTL6 GALR2 GARIN2 GBA1 GCSH GDF6 GEMIN6 GEMIN7 GJA1 GOLPH3 GRAMD1B GRIA2 GRM1 GRP GRWD1 GUCA1A HAPSTR1 HARS2 HBZ HEATR1 HEPACAM HK1 HNRNPK HPX HSD17B10 HSD17B13 IARS2 IFT52 IFT54 IGBP1 IGSF3 IMPG2 INPP5D INPP5K INTS4 IPO9 IRS1 IRS2 KBTBD13 KCNC3 KCNJ8 KCNV1 KCTD3 KDELR2 KDSR KIF23 KIT KLK15 KRT13 KRT40 KRT72 KRTAP7-1 L2HGDH LARP4B LATS1 LBR LGR6 LHX5 LINGO3 LRFN5 LRRC10B LRSAM1 MAGEE2 MAJIN MALSU1 MAPKAPK3 MDH1 MED14 MED23 MED26 MGA MIDN MMP21 MORN5 MPL MRAS MRPL38 MRRF NAA15 NCMAP NDC80 NDUFA9 NDUFAF8 NDUFS2 NELFA NEMP2 NFAM1 NFIX NFKBIZ NKTR NKX6-2 NSMCE2 OARD1 OGT OTC OTUD7A P2RX2 P3H2 PACSIN1 PAK2 PAPPA PAPSS2 PAQR9 PCSK6 PDE1A PELI2 PFDN2 PGAP1 PGAP4 PGP PHF3 PJVK PNKD PNLDC1 POLR1B POLR2B POLR2G POMP POP1 PPARD PPAT PPFIBP1 PPP1R3F PRDM8 PRKACB PRR14L PSMD3 PTK2B PTOV1 PUF60 PYGL RAB27A RALGAPA1 RAP2A RAPGEF2 RBFOX2 RBM17 RBM48 RBPMS RELA RNF115 RNF145 RNF148 RNF168 RNF208 RNF217 RNF220 RNF40 RNPC3 RPL11 RPL17 RPL5 RPS17 RSL24D1 SACK1F SACS SAP30BP SCAF1 SCEL SCN1B SCOC SELENOI SERAC1 SF3A3 SF3B3 SFMBT1 SGCE SHTN1 SIRAL1 SKI SKIC8 SLC16A7 SLC25A44 SLC34A2 SLC35A1 SLC35A2 SLC39A10 SLC61A1 SLF1 SLTM SMARCD1 SMG7 SMIM1 SNCG SNRPB SNX16 SPC24 SPC25 SPINK13 SPR SPTLC1 SRCAP STAB1 STAG2 STK32B STT3A SUCLA2 SUGCT SVIL SZT2 TAC1 TACC3 TACO1 TADA2A TAOK1 TAS2R1 TEDC2 TENM1 TESK1 TFRC TIMM13 TM2D2 TMEM131 TMEM144 TMEM231 TMEM235 TNRC18 TNRC6B TOP2A TOPORS TOR1A TRAIP TRAPPC4 TRIAP1 TRIM6 TRIM7 TRMT5 TSEN2 TSEN54 TSR2 TTC14 TUBA1B TUBB UBE2E3 UBE2Q1 UNC13C USB1 USP34 VAMP1 VAMP2 VCP VEGFD VKORC1 VMA21 VPS13B VPS35 VPS45 VSIG10 WASHC4 WDR49 WDR5 WFDC2 YES1 ZBED3 ZBTB10 ZBTB7C ZC3H8 ZCCHC9 ZDBF2 ZFAND3 ZFAT ZNF488 ZNF608 ZNF672 ZNF687 ZNF821

Column: 41598_2024_72418_MOESM3_ESM.xlsx-ST3-Unnamed_55
Genes (374): ACAT1 ACLY ACOT8 ACSL6 ADHFE1 AHDC1 AKAIN1 ANKRD42 ANO5 AP3B2 APOE ARFGAP2 ARID1A ARK2N ASB16 ASXL3 B3GLCT BABAM1 BANK1 BBIP1 BBS12 BCORL1 BLM BMP5 BORCS5 BRD3 BSCL2 BTBD7 BTF3 BTNL2 C2CD4A CACTIN CADPS CALM1 CAMK2D CAP1 CAPZA1 CARNS1 CCDC154 CCDC34 CCDC40 CCDC88B CCR1 CCR3 CCR9 CCT2 CDH18 CDHR2 CDK10 CEP70 CEP78 CIAPIN1 CLPB COG4 COL11A1 COL1A1 COL4A1 COL9A3 CPED1 CREB5 CRPPA CRTAC1 CSTF2 CTBP2 CTSE CUL2 CXorf65 CYP26B1 DAP3 DDI1 DDX39B DDX3X DERA DHX15 DHX37 DMXL1 DNAH9 DNAJC6 DNMT3L DPH5 DZIP1L EBF3 EFCC1 EIF3B EIF3I ENTREP2 ESR1 ETV3 FAM169A FAM219B FAM50B FAM78B FASN FBXL3 FBXO45 FCSK FGD2 FGF13 FGF20 FGF4 FILIP1L FNDC10 FRMD6 FSBP FYTTD1 FZD8 GALM GALNTL6 GALR2 GARIN2 GBA1 GCSH GDF6 GEMIN6 GEMIN7 GJA1 GOLPH3 GRAMD1B GRIA2 GRM1 GRP GRWD1 GUCA1A HAPSTR1 HARS2 HBZ HEATR1 HEPACAM HK1 HNRNPK HPX HSD17B10 HSD17B13 IARS2 IFT52 IFT54 IGBP1 IGSF3 IMPG2 INPP5D INPP5K INTS4 IPO9 IRS1 IRS2 KBTBD13 KCNC3 KCNJ8 KCNV1 KCTD3 KDELR2 KDSR KIF23 KIT KLK15 KRT13 KRT40 KRT72 KRTAP7-1 L2HGDH LARP4B LATS1 LBR LGR6 LHX5 LINGO3 LRFN5 LRRC10B LRSAM1 MAGEE2 MAJIN MALSU1 MAPKAPK3 MDH1 MED14 MED23 MED26 MGA MIDN MMP21 MORN5 MPL MRAS MRPL38 MRRF NAA15 NCMAP NDC80 NDUFA9 NDUFAF8 NDUFS2 NELFA NEMP2 NFAM1 NFIX NFKBIZ NKTR NKX6-2 NSMCE2 OARD1 OGT OTC OTUD7A P2RX2 P3H2 PACSIN1 PAK2 PAPPA PAPSS2 PAQR9 PCSK6 PDE1A PELI2 PFDN2 PGAP1 PGAP4 PGP PHF3 PJVK PNKD PNLDC1 POLR1B POLR2B POLR2G POMP POP1 PPARD PPAT PPFIBP1 PPP1R3F PRDM8 PRKACB PRR14L PSMD3 PTK2B PTOV1 PUF60 PYGL RAB27A RALGAPA1 RAP2A RAPGEF2 RBFOX2 RBM17 RBM48 RBPMS RELA RNF115 RNF145 RNF148 RNF168 RNF208 RNF217 RNF220 RNF40 RNPC3 RPL11 RPL17 RPL5 RPS17 RSL24D1 SACK1F SACS SAP30BP SCAF1 SCEL SCN1B SCOC SELENOI SERAC1 SF3A3 SF3B3 SFMBT1 SGCE SHTN1 SIRAL1 SKI SKIC8 SLC16A7 SLC25A44 SLC34A2 SLC35A1 SLC35A2 SLC39A10 SLC61A1 SLF1 SLTM SMARCD1 SMG7 SMIM1 SNCG SNRPB SNX16 SPC24 SPC25 SPINK13 SPR SPTLC1 SRCAP STAB1 STAG2 STK32B STT3A SUCLA2 SUGCT SVIL SZT2 TAC1 TACC3 TACO1 TADA2A TAFAZZIN TAOK1 TAS2R1 TEDC2 TENM1 TESK1 TFRC TIMM13 TM2D2 TMEM131 TMEM144 TMEM231 TMEM235 TNRC18 TNRC6B TOP2A TOPORS TOR1A TRAIP TRAPPC4 TRIAP1 TRIM6 TRIM7 TRMT5 TSEN2 TSEN54 TSR2 TTC14 TUBA1B TUBB UBE2E3 UBE2Q1 UNC13C USB1 USP34 VAMP1 VAMP2 VCP VEGFD VKORC1 VMA21 VPS13B VPS35 VPS45 VSIG10 WASHC4 WDR49 WDR5 WFDC2 YES1 ZBED3 ZBTB10 ZBTB7C ZC3H8 ZCCHC9 ZDBF2 ZFAND3 ZFAT ZNF488 ZNF608 ZNF672 ZNF687 ZNF821
